Paper: PMC4703212
Gene lists read by software from the paper's tables and supplementary files (Rummagene). Names were converted to human gene symbols, whatever the organism studied; row order is not kept.

Column: ppat.1005372.s011.docx-0-Gene_Symbol
Caption: We thus identified 150 genes upregulated and 68 genes suppressed by HBZ (S1 and **S2**)  Genes downregulated by HBZ (Log2 fold < -2.5).(DOCX)  Click here for additional data file
Genes (23): CYP11A1, HBS1L, IFIT1, WSCD2, PENK, S100A6, KCTD10, PDE2A, SORL1, NSG2, SHISA5, NFU1, ARL4D, ABLIM1, WASHC1, RBPJ, DAPL1, HSD11B1, SYTL2, CD226, ETV3, POU2AF1, PGPEP1L
